Paper: PMC12838122
Source: Rummagene, which extracts columns of genes from supplementary tables. Genes are given as human symbols even where the study used another organism, and not in the table's order.

Column: antioxidants-15-00140.nxml-Table_4-Items
Genes (8): ACACA, LIPE, ELOVL5, FADS1, FAS, LPL, SCD, ELOVL2
